Paper: PMC12642736
Gene lists read by software from the paper's tables and supplementary files (Rummagene). Names were converted to human gene symbols, whatever the organism studied; row order is not kept.

Column: NIHPP2025.11.07.25339764V1-supplement-1.pdf-1-Gene
Genes (14): ALG12, CEP120, COG5, DHCR7, HARS1, MFN2, MTMR14, SEC31A, SET, SLC41A2, SNX14, STAT1, STXBP1, VTA1
